Source: Rummagene, which extracts columns of genes from supplementary tables. Genes are given as human symbols even where the study used another organism, and not in the table's order.

Genes (2499): DPYSL3 SYPL1 VRK1 XRN1 ZFAND6 PPARG OSBP WDR75 IRF3 CCDC88C REXO2 TIAL1 EXT2 TUBGCP5 DIAPH2 IKBKB POLK ZBTB43 DYNC1I2 CCL14 ADAMTS10 CCT2 UBTF PRDM2 CDH22 RAMP2 LARP4B SUZ12 PRPF18 LAYN CD200 SNX3 CDKL5 BLMH RFX7 PTCHD4 SH2D3C RPE SOX7 CEP135 ZCCHC10 SH3BGRL2 GFM1 PHF3 GNG11 C1orf21 ITGA3 SEPTIN10 NDST3 PLD1 GNA14 TAF11 TRAF6 AFG2A RUFY1 TMCO1 DGKZ TBC1D15 DMTN FBH1 MGAT5 PCCA ANKH SLC75A1 CCDC50 ADAMTS15 UTRN GPSM1 CRISP3 MTHFD2L DTD1 CUBN TBCD ZDHHC3 TLK1 CSGALNACT1 JCAD INKA2 PCMTD1 VPS50 ZNF736 EEA1 ANKRD26 POR FAM193A PKHD1L1 TSPAN4 YARS1 VPS26A PSMD12 FRMD8 SPCS3 SF1 DMAC2L BMS1 CNRIP1 YAF2 ZDHHC6 GPBP1L1 MAPK14 NREP LYPD6 ZC3H7A CFI SPHK1 ERCC8 ZNF83 CYB5D2 PDE6D CD47 PRH1 FBLN7 ACSS2 APIP HDAC2 UVRAG SH3GL1 CCAR2 GARRE1 GGNBP2 DHX32 USP7 EMG1 CCDC82 HDAC8 SLC35G2 FLT4 PARD6G USP31 ZFPM2 TSHZ1 TMTC1 NONO ATPAF1 WDR11 RNF19B PARP12 SRFBP1 ARHGAP25 CNOT9 IGFBP4 ATN1 FNBP1L MGST2 TDRD7 INTS3 CDC42SE2 MTA1 DAB2IP LIMS1 RTCA TTLL1 UBTD1 CLTA CYB5R5 GNG7 KLHL4 GNL3L IQSEC1 RC3H2 NHLRC3 H3-3A RAB5A DRC3 CDH13 PPIA SPTLC2 SIMC1 PGM2L1 GCOM1 TCF20 OTULIN ZNF43 PKD1L3 RNF11 BRAT1 MITD1 DHODH INPP5D SYT17 SARAF ZSWIM5 MOGS CALCRL UCKL1 GALNT11 EMP2 SUCLG1 HMBOX1 ZFC3H1 RASIP1 MARCHF6 EIF4G1 IL7 ZBTB46 F11R MAP4K2 NFASC TRIR SMOC1 TRIM29 SERINC3 OAF NCEH1 ATF7IP2 HLA-F ZMYM4 DDOST SNX5 F2RL3 RB1CC1 METAP1 CARD10 EDEM3 ACKR4 CPNE8 ZNF75D ZNF678 PEAR1 PPP1R2 HECTD2 NRP2 HHEX DLGAP2 MFAP3 DENND2C B3GLCT ERP44 CFAP298 FANCL FAM133B FYRD1 DHX38 SLC39A14 DNAJC18 MEF2A SPPL3 ATAD2B ERV3-1 TRMT9B TSPAN9 PPWD1 DMGDH NRIP1 PKN1 SLC25A32 BAZ2B THBD ARFGAP3 WWC2 SEH1L PEX14 DNAJC11 LBR PLEKHG5 ZC3HAV1 CTSZ SNCG TMEM87B SLC38A9 DRAM1 IDE TSPAN18 BACE2 TNFRSF10B SELENON ZNF276 VDAC2 PCMTD2 FBXO25 HS3ST2 ZDHHC17 PRRG1 CLYBL NSUN4 TM2D3 NPAS3 OSBPL10 TGFBR2 PHTF2 SNTB2 ITPKB SCN3B DDX3Y SHC2 SCARB2 ST6GAL1 AK4 SDCCAG8 PDCD4 ARL6IP6 CREB5 POC5 BTBD7 KLC1 IGF1 RBM12B METTL8 CHKA CABIN1 RDH13 HES4 SPG21 ARL8B RIN2 CCDC112 RNF185 HSPA9 SLC35A3 ACSM3 ADAM32 ANKRD13A TOM1 TGFBRAP1 CDK8 ZBTB8A RGS12 SHOC2 ADGRF5 MLLT10 MACF1 ADAR PI4K2B PPP5C LYRM4 PXDC1 DCAF7 ZNF765 WDR20 SQOR STX17 MINDY2 OSBPL5 ICA1 ZBTB11 SPNS2 CBFA2T3 FHIP1A ACBD6 SRGAP3 WNK1 BRD9 ZFP36L2 FBXO33 RALA HEXA MAGI3 TMX3 NECTIN2 MPP7 IRF2BP2 KANSL2 TSPAN5 MIGA1 ZNF326 GLRX3 BAALC ZFP30 ZNF337 MORC2 NUP35 GIMAP8 DNAJB6 GRAPL PES1 HERC5 LRRFIP1 VEZT SMC1A PAQR8 CBX3 FXYD6 FBXO38 NUP93 SLC44A2 PHACTR4 CC2D1B SZT2 ZNF69 TSPAN11 SEMA6A TMEM220 NCOA5 RGL2 RNF144A ACOT9 PRKD2 FZD4 TXNDC5 GNE GALNT1 CYREN USF3 NINL ARIH1 SPTAN1 STARD7 MARCHF3 RRBP1 UNC5B GON4L FAM174B SERINC5 MAP3K1 CHST15 JADE2 WDPCP DEK KIAA0753 HSF1 ST6GALNAC3 DIPK2B ABHD17B ZNF420 KMT2E ARPC3 AIDA DGCR2 ELAPOR2 PFDN5 SFXN3 UBE2G1 NPEPPS S1PR1 CDYL ZNF608 TMBIM4 GNL1 SLC38A4 FLCN UIMC1 SHANK3 LOXL2 TEAD4 SGSM2 POLR3A AATF PSME3IP1 DSCAML1 NLGN4Y PTPN3 GAB3 CCDC32 TLL1 CASP7 ATR TMX4 CNBP SLC41A3 HSPBAP1 FAM111A GOPC HYCC1 BRD7 MITF TRAPPC10 SLC38A2 PRR5L SPATA1 NDUFV1 PANK3 MTHFR HMG20A PRPF40A XXYLT1 CERS6 SWAP70 DTNBP1 EIF3A TBC1D22B LTAP1 SLC60A2 DDX60 SLC25A37 MTMR12 CARD8 ANAPC5 P4HA3 PVR CA5B EFEMP1 NR2F1 TCIRG1 FARS2 SETD3 DOCK4 IGFBP7 TRNT1 TOMM6 MRE11 OXSR1 SPIDR CTR9 OCRL TASOR2 LRP2BP PRSS48 PPP1R12C BFAR CRIP2 NMNAT2 NTN1 C6orf141 SASH1 SPPL2B RFX2 CNTNAP3B DIDO1 OSBP2 ABHD18 PTBP3 ERICH1 ATP6V1C1 KLF4 KDM7A ZMIZ1 LRRC49 RAD51D CNST L3MBTL3 MYH10 SANBR CTNNBL1 KIAA0825 DOCK5 OLA1 UBE2R2 DOC2B EFCC1 ANKS1A NXN GUK1 NFKB1 PRORP REXO1 MOV10 ZNF551 CALR NEDD4 ODR4 C9orf85 LMNA SWT1 WASF2 MTMR6 BROX FOXP2 DNAJC16 MTF2 SPSB3 BCAR3 GFOD2 SLC10A7 TSC2 EGLN2 RER1 PATL1 STX7 PCSK6 CAVIN2 UBE3C NELFCD PALM GPALPP1 ITGB1BP1 KANK3 SMAD1 SLF2 RAB11FIP1 TRIM56 MBD6 PHTF1 SLC25A13 CAPZA1 CACHD1 SP140L SEMA3A RECK SLC35B3 RALGAPA2 ZNF264 DIS3L2 GALNT18 TMEM33 TDG MEMO1 PIP4K2B NIPAL3 COQ8A ARFGEF1 DYRK1A FBRSL1 TRAPPC6B UHRF2 RARS1 NT5C2 LRP5 MRPL20 NECTIN3 MED4 PLIN5 DYNC1LI2 DDX23 KRAS SNU13 HNRNPF RNF170 PIP5K1C CMPK1 ATF7 TIMM23B RALY CABLES1 SIPA1L3 KIF3C SLC1A1 AGPAT4 YY1 ESCO1 MAN1C1 ZNF596 APP RAD21 CD2AP DUS2 ANAPC4 NT5E MAVS ZNF148 SCN9A KBTBD11 THEM4 CEP57 SHE MTX2 NLRC5 HIF3A TRIM27 CRAMP1 GRIK1 DIMT1 HERC2 ZNF875 ASL ZNF26 PPP6R3 EHD4 LUC7L TRIO WIPF2 ATP11B BRWD1 LPCAT3 SGIP1 VPS4A YTHDC1 MARCHF7 RAB43 LRMDA ZMIZ2 TET3 CRACDL ADGRG3 MRPS27 PPP4R3A CREBRF DNAH14 KCNMB3 ZNF568 TPST2 TBC1D22A ZNF808 KATNBL1 AZIN2 PLCG2 MYO1D ETV6 NBDY PIBF1 NR5A2 ZNF737 CCDC102B RBM34 NUDT4 TUBB6 IFT43 ICE2 INO80D MAP3K7CL RASA3 TAMALIN CDC14A SHQ1 SP3 RRAS2 HOMER3 SOCS6 BMPR2 IPCEF1 SINHCAF FANCM CBX5 SFSWAP CSPP1 BEND7 CTSH SMYD2 KDR RADIL SMG7 SMAD9 MGST3 ANKRD17 LY96 MRRF SLC25A28 IFT80 STAB1 SUPT6H METTL9 PABPC1 GATAD2B DDX3X TMEM204 TNK2 RAMP3 PSMA6 METTL4 EXOC6 ASB13 ADAMTS6 ABCA3 TRIM44 CDK17 IFT122 ANGEL2 ZNF595 RNF214 PTTG1IP BET1 ILF3 RGS3 CRY1 POLR2H ST8SIA6 UBE2L3 CPNE5 MAGI1 UBQLN1 LMO2 VAPB BMP2K MOV10L1 FABP4 C12orf60 CUL2 NOD1 PPL MCPH1 COL4A5 KMT2D DGCR8 ELMO1 TMX2 AQR TCF12 PIM3 SEL1L3 MVB12B MET YWHAQ KLF3 STRBP IFT57 MAP3K2 MAFK ANGPTL2 SNTG2 KLHL2 IRF2 ZBTB35 EFCAB14 JUP HMCN1 CDC42EP5 SDAD1 KCNN3 WASF3 PPP1R16B ACTR2 SMURF2 SNCA MDC1 AKR1C1 SPATA6L SH3BP2 GUCY1A1 TXNL4B SNRPN ADAM9 KIF3B CTBS MAOA DUSP6 AUTS2 HNRNPL THSD4 TBX1 EFNA5 FHIT ADAMTS12 IRAK3 MTCL2 SEC23IP ELF2 ENTPD4 ZNF224 ZNF573 RAB5C ECE1 LRRC69 SNX2 HECW2 SPSB1 NFIX PPP4R3B AKAP12 CDC42BPB COX10 COLEC12 SLC27A3 DNM2 CDKAL1 SREK1IP1 ARHGAP29 IL1R1 RSBN1 AGBL3 ZNF680 TDRP CYB5R3 CERT1 ANP32B TMCC1 TMED4 RLIM TBC1D5 HPCAL1 GATAD2A STRN KPNA4 PNPT1 UBA6 NSD2 KAT6A ZNF33B CHD1L TADA2A LRGUK NVL CD151 PDE9A TMEM242 SMARCAD1 VWF ZNF721 RAP1A ATXN1L MPPE1 DHX9 FBXO7 LYN TCP1 CSNK1A1 PPP2R3C ST3GAL1 PDE2A PHIP XPR1 ZNF100 BNIP2 FRMD4B TRAK1 MTM1 PLCE1 TMEM44 PCNX1 HLA-E SMC4 ABCG1 NAA60 RAPGEF4 APBA1 WBP2 C1orf159 ZNF66 EGLN3 NR1H3 ANGPTL4 CHCHD3 GLIS3 AGPAT5 DCTN1 PRKAR1B PRPF3 DDX10 BMX ANKRD6 HNRNPM ZSCAN30 ADD1 ACSM5 R3HCC1L TSEN15 CD59 EPHA2 CCL21 RBM17 SV2B ABLIM1 ABCD4 NFYC FLVCR1 WDSUB1 GPRC5B SEPTIN6 DPP8 SCAF4 DCTN2 UBE2N LDLRAD4 SHLD1 DNAAF5 HIPK1 APBA2 EXTL3 BCL2L1 ZNF133 TTLL5 CDC42 SRGAP2 BCAP29 GGT5 TGFBR3 PXN PIK3R4 LIMS2 ZNF383 SCARF1 WRNIP1 STX8 SERPINB9 GOSR2 ZNF251 ZNF429 BCAR1 KLF2 TBC1D12 TFF3 CD99 FCHO2 VPS51 ZNF394 FBXO34 HMGN3 SEPSECS FLI1 OLFML2A MCF2L2 PHLDB3 ARHGEF3 MLLT6 RANBP2 MLXIP EIF3D RCAN1 CATSPERB ENPP3 ELF1 SSBP1 SP4 GIMAP7 EXOC5 SF3B3 RIPOR1 DELE1 GNG12 SNCAIP KRABD5 BCL6B PLXNA2 ZNF800 NIPAL2 SPG7 ZNF821 RPGR ENOSF1 PTPRB SYNM TPM3 PDLIM1 GTPBP6 TSPAN7 ARID4B ANXA2 CEP112 CAPRIN1 SYT1 ZFP64 HECA SLC35E2B SEC61A1 NDEL1 EIF4G2 FLOT2 KRIT1 DLG1 CTSL ZNF831 CCDC93 ENSA CSNK2A2 ARHGAP17 CCDC12 TMEM248 SCN3A NMRK1 NASP MSRB3 RNF14 CHRDL1 HFM1 SCLT1 TSG101 IGSF3 FAM43A BLTP3A ATG14 ARHGEF1 DENND4B VAV3 DOCK8 RRAGB ATE1 ZDHHC14 PALM2AKAP2 MAN2C1 COMMD3 ZUP1 SLC25A29 ZNF587 TFCP2 LAMB2 JADE3 MIA2 TRAPPC8 GLS PIK3CB CREM STK24 NHSL3 RNF168 KLHL5 BCAP31 INTS2 CSE1L WAPL PPARGC1B ARID1B NR2C2 CCDC141 INSYN2A MYCT1 NUP155 KCMF1 SDCBP TMEM185A ZMYND8 DCTN6 SLC9A8 LYRM2 JOSD1 DCUN1D2 FAM3C TP53 RTCB NRK RPN1 CISD1 TNRC6B CGNL1 SCAPER DNMBP FAM110B SLC9A9 GCNT2 PCLO CUL4B CELSR1 EHD2 CHTOP PLEKHG1 LAPTM5 SYNJ2BP RNF152 CSNK1G2 FMNL3 CRTAC1 PRPF38A CMC2 ABLIM3 SFXN5 STXBP6 CHMP3 ULK4 METTL21A KIF1C PMS1 GABRE DENND11 ASXL1 ZNF160 LOX FABP5 DUOX1 EPHB1 THOC1 STN1 RAI1 PPTC7 CHST12 CALCOCO2 IL15RA RHOT2 RAB11FIP3 STK35 MLKL YWHAZ ZNRF1 PML CARS1 RNF32 RPAIN RREB1 PLA2G4C ZNF814 UBE2Q2 REPS2 GABPB1 EFNB2 SOCS5 MEGF6 ARPP19 ID1 RHOBTB1 RBM41 DRC8 MRPL42 PDCD6IP PIGG ARHGEF12 NT5C3A CDC25B MAN1A1 CASP10 PROCR PLCG1 BCOR AP2B1 STON2 TMOD1 CDC50A MGAT1 ZNF423 TBC1D20 NPEPL1 PCNX4 TSPEAR HS3ST1 SHB ZC3H8 LTC4S SEPTIN9 CLCN6 CD55 COMMD10 PALD1 CRISP2 PELI2 ATP5F1C GTF3C3 FCHSD2 SLC40A1 PTPN14 UGP2 WDTC1 PLAT PDCD10 ATRX ELOC GGA2 ZNF254 WARS1 SRA1 ATP11A PNKP PRKCZ ACLY PLEKHG3 SPTBN1 SGCE FBXO4 SLC22A23 NFAT5 MDFIC ZNF208 DCAF1 LIPC ETS2 PCDH12 C5orf15 MSL3 MICAL3 ANKLE2 SCAI FRMD6 DOCK1 GTPBP4 PLEKHA7 CTPS2 STMN1 UBXN8 CFAP92 RHOJ HIVEP2 CLCN7 IPO8 ZCCHC14 MMRN1 MTUS1 TLR4 CLDN5 SERPINB6 SOX4 SEPHS1 STAG2 CHIC2 LRBA CTNND1 GET1 CRCP CDC123 ARRB1 TBP HINT1 DPEP2 HPF1 TM6SF1 MTMR2 G3BP1 RAB3GAP1 SLC43A3 BCL2L11 CASP3 GRAMD4 PIK3C2B SF3A3 ADAM22 STRADA SRI PRDM4 PIK3R3 GIPC2 TAPT1 STARD9 TMEM179B UGCG MIDEAS CADPS2 COG1 STOX2 ZNF138 TBC1D9 MSRA ARHGAP8 CHN1 VEPH1 CSNK2A1 MAP3K7 ANO10 OBSCN MROH1 SENP7 RASGRP3 MPDZ LSG1 EPB41L4A RPL31 LYST ARMC1 RCSD1 ME3 PPP1R9A KBTBD2 CCM2 PACSIN2 GTF2A1 ZNF528 AKR1A1 ADAT2 VRK2 NEDD1 IQCK PTGR3 XIAP CHD7 PIEZO1 DLGAP4 RAB22A WASHC2A SH2B3 TCFL5 EIF4A1 DYSF KLHL20 BIVM IFT140 ORC2 KATNIP XRCC5 STAU2 RNMT MBD4 CCNY EXOC2 WDR33 TLE4 BIRC6 MAP3K3 TMBIM1 USP9Y NOTCH1 BCR DCAF5 TASOR TMLHE MCM9 RGP1 TIE1 CPD NFATC1 SLF1 IRAK4 ZDHHC20 LRCH2 TAFAZZIN ST8SIA1 TRPC4AP CUEDC1 MARCHF2 BDP1 ZFP91 MADD HACD2 UPF3A G2E3 UTY DBN1 RIN3 YPEL1 ARMC8 EFTUD2 KMT5A HYAL1 ANXA4 TCF3 FOCAD CTTNBP2NL WDR45B HDAC7 ASXL2 TTC7B FPGS PLXND1 GALNT13 ARHGEF15 HEATR5B UBE2W TSHZ2 ANAPC10 MACROH2A1 SRPK2 KLF13 FAF1 SGSM1 SLC35F6 TAB3 ADAM19 ARHGAP27 PEPD STAU1 CDC42BPA CAMK1 SSH1 DDX5 OSBPL6 PARP11 HSPA4 NHSL1 ETF1 RAP1B MCF2L HOXD3 TECPR1 ZSCAN18 ETS1 RFX3 CEP162 CASP4 EPB41 GNA12 IRF9 MSANTD2 FUBP1 TIMP3 AK2 MYO15B HNRNPK BAZ1A CATSPERE PDPN DIP2A PODXL TM4SF18 ANKRD27 PTPN4 GCNT1 SLC48A1 REEP1 USP6NL EPN1 PGGHG RASSF9 LMBR1L LMBR1 ALS2CL UBE2J2 ZRANB1 ERGIC1 SMARCA4 ACSL5 ROBO4 DDX21 ZNF586 UBE2Z CDKL1 FAN1 WSB2 SLC26A5 TERF2 PROSER1 APLP2 SYNE3 SMPD4 STOM MCU MAP2K5 GABARAPL1 MBTD1 IPMK SLC38A1 STAB2 PTPRM TUT7 RTN4RL1 SLCO2B1 ORMDL1 NPTN DPY19L1 IL10RB PECAM1 BAZ2A ALG13 SOCS2 CUL4A PDS5A PLEKHM1 PPP1R13B FBXW11 PPP2R2D RSPRY1 CLIP2 RELN LMTK2 DCBLD1 DTX4 RALB NOL10 AP3S1 ALDH1A2 SUN1 PHF2 BRF1 SFPQ TMEM267 DPP9 ZKSCAN8 ZBTB40 CAB39 GNPAT DNPEP INTS6 ACER3 RAB8B PARP14 MYDGF PSMG4 PAPOLA FKBP1A DSP ZFR YES1 RNPS1 FDPS RCBTB1 POU6F1 P3H2 SENP5 RAB1A SRPK1 NHERF2 TCP11L2 KLHDC10 CFAP54 SPECC1L SPAST ATF6B TMBIM6 RAB11A SH3GLB1 RAB6A ZNF345 MIS18BP1 ZC3H7B ING3 BTBD1 RNF2 ATP5F1E CCNT2 ZNF626 DDX60L ADCY4 EIF4E GXYLT1 VPS39 SSU72 HDAC4 STARD3 GAK PDE4B GSK3B RECQL RBMS2 ZFAND3 NCOA3 ANXA7 TIA1 PTMS APOLD1 ZNF3 GDI2 ATG4B SIN3A CLN8 MOB2 CPEB4 VAV2 SYN2 ANAPC1 XPNPEP1 MAF OS9 CEP68 QRICH1 ZSWIM6 MEF2C SLC35D4 GRB10 MYO1B SKAP2 RHD ZMYND11 FAM120AOS SFI1 SPAAR MCUB CASP8AP2 ANKDD1B ARSB SMTN PCF11 CYRIA TP53I11 HNRNPH1 EDNRB SZRD1 TSNAX TOGARAM1 HLA-A CCDC88A EMSY CRADD BZW1 WDR26 TGFB2 UBAP2 MCTS1 DGKH WFS1 DERA FAM241A SMARCC1 SNX16 STK33 TUBGCP3 EPB41L1 GNAT3 HADHB CACNA1E EWSR1 BPTF TPR ROCK2 GKAP1 PDSS2 SLC6A16 PROX1 HELZ NARF ZNF493 NDUFA9 FBN1 STX3 ZCCHC4 EIF3E MTIF3 GNB5 CLIC2 PHF10 KLHL14 WWTR1 PGS1 SRGAP2B CCNT1 SLC7A1 REX1BD THUMPD1 ZDHHC5 TEX2 TBC1D8 ITM2B AMZ1 MYLIP TUG1 PREX2 AOAH CDC37 TBPL1 STK25 SLCO2A1 MTMR10 LONRF3 NFIA TRIOBP KRABD4 CD9 PLSCR4 PTBP1 ILRUN ROBO3 MARCHF8 TEK SIRT5 TCF7L1 NOL9 GINM1 TPD52L2 MTHFD1L RBM3 SYNJ1 RANBP9 DSTYK VKORC1L1 PTPN2 SHC1 SULF2 ENY2 USP12 TRIM24 PDCD11 JMJD1C TBCEL ZNF432 TRIP12 YEATS2 UBN1 ELP3 HID1 RALGAPB PDIA3 DAB2 DNAJC3 ZNF266 CCDC122 WDR25 SUB1 C2CD3 USP8 KPNB1 FBXW5 DPY19L4 WRN SLC24A1 BABAM2 WWP2 VOPP1 CYFIP1 ELK3 RAI14 FZD6 ZNF430 TNFRSF14 HSD17B12 TC2N CLINT1 UBE2E1 EIF3B INPP1 BTBD3 ZNF708 TTC19 POLR1D WHAMM MEIS2 SGCD ITGA2 COP1 MACO1 ZNF33A AGO4 NSMCE4A IRAK2 TRIM26 CREB1 SLC60A1 ODF2L CCT5 MED23 MYSM1 MID2 PDE1A PHF20 IL6ST TCF4 RWDD1 DCTN5 AK9 PIEZO2 ALDH2 RPS25 NOVA2 MCFD2 CAPN12 CDK9 VPS13A RBMS1 VPS37B SFT2D2 TMTC4 CCL28 NADSYN1 CMC1 UPF2 KIF2A HYAL2 EIF2B1 CCNL1 LPGAT1 RAPGEF1 PTPN11 DNAJC5 P4HA1 ZNF407 PTBP2 C1QTNF3 TTC28 MAP2K4 INO80C PRPF38B GIMAP5 LCORL PRKCQ PRDM5 NALF1 NUS1 ART4 ZNF790 STX18 AGAP3 MAD1L1 NUMB XPO4 STEAP1B OTUD6B CTNNA1 ZC3H3 PAQR3 GRAMD1A ZNF496 SYNE1 PDPR MEGF11 ZNF552 MCTP2 SLC26A4 NAIP TGFB1 KLHL8 HEATR1 GLIPR2 PPP2R5A MBOAT1 SLC37A1 PGM5 SUCLA2 DNAAF9 SMS IPO11 L3MBTL4 LDB2 CD163L1 PITPNB CAMKK2 TAOK2 ZNF506 GIT1 ACVR1B MARCHF5 PPP3R1 CAST TRAPPC13 CEP192 SCMH1 SLC12A6 CAMK2D ZNF169 PPFIBP1 SLC30A6 PARL EFNA1 KLF6 VTA1 ABCA4 ATP9A ANO2 MTOR TAPBP SGK3 VPS33A PIK3C2G EMID1 SCNN1B ARFGEF2 ELN TFPI ELK4 N4BP1 CPT1A NHLRC2 KAT2B ZNF521 SNX8 FOXP1 PRCP PDIA5 TBL1XR1 ACAT1 CCDC138 SLK TOPBP1 NUDC ZNF124 NKTR SYMPK MCM3AP ZNF587B DPP4 CCDC149 TCERG1 PEX13 PKIG SMARCA2 UBXN7 CCM2L ECSCR TVP23C POF1B BLCAP MED10 PTX3 GABPA ENTREP1 ARHGEF37 HAUS6 TRDMT1 JMY SS18L1 CAPN2 RIPK1 EDEM2 ZNF682 BZW2 SCYL2 CRK GCLC PIAS2 CCND1 TBC1D19 PRSS23 HDAC1 ABHD6 PXDN REEP3 LGALS8 LRPAP1 GPAT4 B4GALT5 EGFL7 STRN3 DYNC1I1 USHBP1 TARBP1 CNTNAP3 CCAR1 PPP2R1A LIMCH1 GIT2 TCTN3 ARL6IP4 EIF1B TIPE1 HEBP2 PGAP2 PLCB4 PDE4D NOL11 PDE7B DPYSL2 ZFY HEBP1 AGPAT3 OPRM1 NDRG4 VPS36 OSBPL3 ASCC1 VPS26C OSBPL2 TNXB TRAPPC9 FGD6 LEPROT MOSMO AGAP6 SPTLC1 TTF1 NFATC2IP ANGPT2 NUP43 ARL6IP1 AP5Z1 ERG SNX19 EIF4G3 FBXO11 LATS2 PARVB TARS1 ATF6 RNF125 LYVE1 RAPGEF5 ABRAXAS2 WWC3 RALGDS NBPF15 CDV3 CUL5 SRSF2 DAPK1 GNB1 ATXN2L CLCN3 DNAJA1 ITSN2 ZCCHC8 OTUD7A PRPSAP2 SLC41A1 CCT4 EPS15 TMEM140 F8 MSH6 HLA-B ADAM10 FOXJ3 FKBP9 MFSD8 SPATS2 LARS2 CLU HSP90B1 ARHGAP31 MED21 SPDYE3 ZC3H11A B3GNT5 FAM120A KLHL24 SRGAP2C PHKA1 SNRK JARID2 KDM6A SYNCRIP ULK1 PRKCE STAT1 FAM117A TNIP1 SERTAD2 SEC11A MMRN2 ATXN3 FLOT1 TSPAN14 HSPA12B NUCB1 ZSWIM7 EMCN HIVEP1 PAIP1 KALRN SMAD2 SIRT2 PRPSAP1 TJAP1 AP3M1 PUDP DNAJC21 PDCD6 HLA-C RCHY1 ZNF766 GPATCH2 AKR1C3 CRACR2B IL33 RANBP10 TMEM255B CRBN XRN2 THSD7A ARHGAP26 SRCAP LSM8 GUSB EPHX1 TLE1 ANKDD1A ANKRD36B CTNNB1 DUSP22 HDGFL3 FIP1L1 DNMT3A ANP32A ARL4A PPP1R13L TNFSF10 VGLL4 SLC12A9 TNPO1 SACM1L FBXL7 ARAP3 TTYH3 PPP3CA RPS6KA2 NARS1 CDON THRB PTPRK GBA2 UBE2J1 KIAA1671 STIM2 SMAGP BTBD10 CNOT6 CSDE1 TSNARE1 PPM1D HNRNPH3 ATP2B1 KDM3B TMA16 TRIM25 EYS PISD CNKSR3 RPS28 CHSY1 CDYL2 GJA1 HIVEP3 PAM ZNF121 RAB11FIP5 WAC LNX1 ABLIM2 STING1 DDX18 ANKZF1 RFC1 NCKAP1 SLC9D1 GDAP1 ADAMTS9 ATF7IP NAV1 NBEAL2 EPHB4 RIOK3 CWF19L2 LRRC1 ZNF544 BCL7C CYP8B1 AVEN APLF ABCC1 SLC9C1 TRIM33 BRAF AGFG2 EMP1 HS6ST1 SLC44A3 SELENOI ODF2 SRSF7 SLC25A24 SLC30A7 HSCB GALT DOCK6 PRKAA2 OPTN TRIP4 NEK3 BRD3 PLPP1 B9D1 DYNC1H1 QSOX1 TJP2 CCDC47 WASHC2C PKN3 RHBDF2 PDGFC UQCC1 HEXB GYPC SBF2 PLOD2 HELQ P2RX4 GRAP HIF1A FSCN1 RYBP ZNF827 THSD1 SNX14 DUSP1 NFIB SAT2 DDB1 GNAI2 DAZAP2 EP400 SLC35E4 PTPN18 MRC1 SIAH1 CACUL1 PPM1G TANC1 CHMP4B RSRP1 LIMK2 ASAP1 PAK2 GRN NALCN LYPLA1 CTBP2 WDR49 SLC18B1 SMIM8 GLYR1 SELENOO POLB TUSC3 THADA ZNF862 GNAS ZNF431 NPAT NUFIP2 SRSF4 TEAD2 EXD3 ADSS2 CMIP PDHX AFAP1L1 PRXL2A GTF3C2 SH3RF3 PLAA EYA3 ITGA5 DCUN1D1 DOP1B YIPF4 RPH3AL SEMA3D STARD3NL KCNIP1 SVIP ANAPC7 PMF1 ADGRA2 ARL15 ABCE1 PCGF3 MGA VCF1 CDK12 SSBP3 NDNF ZNF107 CLTC PPP3CC FARP1 N4BP2 KPNA3 UFD1 SEC24B ITGA9 MAX NRG3 HOMER1 VSIG10 SETX NUP50 CORO1C FAM171B TBC1D16 TANK MINDY3 MRPL16 PSMC6 IL15 PHKB YBX3 ERO1A SNX13 TM4SF1 ABI1 NCK1 FNIP2 PUM2 ARID3A ZMAT4 CDK6 PILRB SLC35A5 HMCES UBAC2 SNX25 CD58 SDR39U1 SETD2 ITSN1 LUZP1 MICAL2 CNIH3 TXNRD2 TIPE3 CAMSAP2 NFATC2 MYO18A NGLY1 PPP2R5C PLEKHO2 USP48 C17orf67 CERK DENND2A KDM4A MTX3 EIF3H GPM6A GDPD5 HOXB3 ARID4A REL MYO19 MMP16 PEAK1 KIF26B DLG2 ITGB3 HERC4 PIK3C2A LIN54 USP3 TCF7L2 HES1 DHX15 MARK4 PM20D1 MYO5C CNOT1 PPM1F ATP1B3 MAP3K11 REV3L ARHGAP23 RHOU FAM107B ST3GAL2 AP2A2 EXOC4 APOL3 NSL1 ZNF480 EEIG1 PSME4 RTF2 DDX59 SYN3 KLHL3 TTN FHIP2B CMTM7 SEMA4D M6PR BHMT2 CTCF ABO RAI2 PNPLA2 ADGRL1 TMEM91 ORC5 PELI1 UPF3B CASP2 IST1 ZNF718 DNAJB4 STK32B YWHAG PRKAG2 SAP130 BCAT1 SEC22C DTX1 TNFAIP1 NELFA PDZD8 XYLB CD36 ABR ACKR3 USP13 CFDP1 FGD5 HNRNPD YBX1 NOCT R3HDM1 NMT2 MALT1 EEF1AKMT2 PRKCH DESI2 PAIP2 CEACAM1 RAB27A LARS1 RPP38 KLF10 RERE SMNDC1 PRR5 EVA1C DOCK9 SRSF6 TMEM50A CFAP97 CCNYL1 TOX2 PDIA6 YPEL3 PPP4R1 DNAJC17 TMEM65 KMT5B SP100 SLC25A25 FAT4 TFEB SIRPA GRIN2B NEIL1 USPL1 CDH5 PSMF1 ALPK3 ETFA AGBL4 RASSF1 TANC2 ATG5 FAM171A1 BORCS7 STX2 MTARC2 PLXNA4 FBXO28 HSD17B11 DENND4A TDRD10 KIF27 PTPRE HBB UCK2 FAR2 HOXD9 ARF1 CYB5B ZSCAN5A FAM222B DGKE NOL4L ZNF273 NFATC3 CEP170 CWC25 FHIP2A AFDN PEX26 FCGRT FNTA PPP1R37 TNFRSF11A RARS2 YTHDF2 MRPS21 MSR1 DAZAP1 RAD23A IARS2 LNPEP ZNF467 SLC25A16 ARK2C DGLUCY GPS2 PRELID2 RHAG
Column: 41467_2025_62964_MOESM5_ESM.xlsx-LEC-gene

Genes (561): TMEM71 PCNX1 ASAH1 DDX60L PTPRJ NLRC5 EMB PLXDC2 ERN1 LIMK2 FLOT2 SAMD9L ITPK1 ISG20 STK10 NADK IKZF1 TENT2 DHX34 HYCC2 H2AC6 HPCAL1 SIRPB2 RAB11FIP1 ARHGAP27 VASP KAT6A SULT1B1 PTAFR NLRP1 ZNF407 ABHD3 TUT7 SAMSN1 ITGAL GIT2 RHOA TG HSH2D RESF1 RNF130 PADI2 CYTIP SIGLEC5 KY NFAM1 RGS18 TMCC3 SAMD9 RRM2B TRIM25 SH3BGRL ARPC2 GLT1D1 IL1R2 RGS2 VPS8 PILRA RAB24 IPCEF1 RTN3 MAPK1 FPR1 MOB3A DOCK11 LST1 SIPA1L1 SEMA4D SKAP2 CD53 EPSTI1 SAT1 TBC1D22A MCTP1 STK4 CYRIB TBL1X ST8SIA4 RELL1 HSPA6 MBOAT7 CEACAM4 CDA PSTPIP2 UBASH3B GNAQ VMP1 GLIPR2 GAB2 RIPOR2 JARID2 CSF2RB ELMO1 MPZL3 VAV1 CD55 SIRPB1 PACS1 NUAK2 DOCK2 LILRB2 GLIPR1 PDE3B CNTNAP3 SEC14L1 SIRPD BCAS3 NCF1 MARS1 CARD8 PELI1 IL17RA PRKCB PTPRC MAST3 ZNF217 ACSL1 IQGAP1 SLC45A4 IL18R1 ITGB2 CHST11 PCMTD1 ANKRD44 DGLUCY ARHGAP26 MICOS10 CSGALNACT1 AGO4 COTL1 PHF21A PTK2B PAG1 PARP8 GPR141 C5AR1 RCOR1 PDE4B ATXN1 OGFRL1 FCGR2A CDC42SE2 CSF2RA S100A9 MAP3K3 PSMA1 SP110 S100A8 B2M PADI4 PROK2 RUBCNL LPAR2 ZSWIM6 BASP1 FYB1 RNF13 ANP32A TBC1D14 LCOR ORAI2 HSD17B11 ELF2 ZDHHC18 SRPK2 CYP4F3 CYFIP2 VPS53 MEGF9 TLR4 RALB VNN2 ATP6V1B2 POU2F2 KDM3B USP15 H3-3A TNFSF10 SNX10 BAZ1A CTSS BID SMAP2 MGAM IQGAP2 ARPC3 FGR TNFAIP8 NIBAN1 ALOX5 PAK1 TMEM164 IL6R PRAM1 TNFRSF1B EFHD2 CR1 PPP3CA WWP2 CASP8 TET2 TMEM272 ITGAX RASSF3 ARHGAP9 ABHD5 NMI TAX1BP1 GCA RAB31 SMCHD1 SLC8A1 STAT5B MARK2 CMTM6 CLEC4E DPEP2 RPS6KA1 RNASET2 PREX1 DNAJC13 TMCC1 PLEK KDM2A KCNE3 NAMPT PLBD1 CAB39 PTPRE CXCR2 ARHGAP15 APOBEC3A TREM1 ASAP1 FBXL5 APBB1IP RNF24 RAB27A USP3 NEDD9 ACSL4 SLC6A6 NCOA4 KATNBL1 RP2 NCF2 CCND3 ALDH1A2 DYSF ALPL SLC43A2 FCGR3B BTN3A1 STK17B FMNL1 BANP IRF1 BTNL8 PECAM1 RPS6KA5 TET3 OGA ZNF267 TMEM140 XPO6 MAP3K5 JAK3 TLR1 MCM9 DENND5A TP53INP1 ADCY7 FCGR3A THEMIS2 CLTC IL1RAP INPP5D NUMB DNAJC5 TMEM154 FFAR2 KCNE1 CEP63 CYTH1 SCLT1 SH2D3C FOXP1 SPAG9 SLCO3A1 ATP2B1 CSF3R LPGAT1 ARHGAP25 PLAUR SRGN TYROBP LRRK2 ARHGEF18 CEACAM3 KDM6A BIN2 PARP9 C9orf72 JAML NCOA2 BST1 SYK EIF4E3 NLRP12 DPYD RASSF2 LIN7A LCP2 SLA CPPED1 HLA-E RILPL2 ARSG PFKFB3 CAMK1D C5AR2 ALPK1 SUSD6 LPIN2 TLR6 HELZ SSH2 CPEB4 HLA-B PTPN6 TAFA2 TYMP KCNQ1 LILRB3 TSPAN16 SORL1 HS2ST1 RALGAPA2 RASGRP4 ADGRE5 TCIRG1 SH3KBP1 ZFP36L1 CUX1 ETV6 GPCPD1 ARRB2 SPI1 TAOK3 CFLAR N4BP1 DHRSX NCF4 PICALM MCL1 MAX ANKRD13A SRPK1 PPM1F PSTPIP1 CYTH4 CDK19 USP32 TNFRSF10C MYO1F PIK3AP1 LBR RAP1GAP2 XRN1 LYST MSI2 MCTP2 ICAM3 EVI2B IL1R1 PIK3CD ENTPD1 TLE4 SPOPL NABP1 ADGRE2 HCLS1 WIPF1 SH3BP2 ATG16L2 LYN TRANK1 LY96 BICRAL GRB2 PLXNC1 TNFAIP2 GMIP COP1 TNRC6B MANBA CASP4 KANSL1 EEPD1 SLC22A15 OSTF1 STX3 CYSTM1 STX11 PLCG2 TBC1D1 DIP2B BACH1 GMFG SLC49A4 NDEL1 PTBP3 EPB41 PRKCD MNDA PAK2 ATP11A DOCK8 P2RY13 PARP14 FGD3 ADGRE3 CBL CMIP GK MED13L RSRP1 DMXL2 SGK1 LSP1 ANKRD13D UBE2D1 CPQ UBE2R2 ARHGAP30 MMP25 LRRFIP1 ADGRG3 HCK MX2 RCSD1 DOCK5 SYTL3 RNF149 RNF19B HRH2 ADAM8 BAZ2B IGSF6 BEST1 IGF2R TLR2 SIRPA APAF1 IFNAR2 KLHL2 SLC11A1 DOK3 ZNF710 ZC3HAV1 PGS1 UBE4B STAT1 IQSEC1 CYBA RNF144B IRAK3 GPBP1L1 CD47 VSIR PPCDC USP4 ZNF516 PIKFYVE UBE2W SELL MME MYO9B AQP9 ARHGAP45 PFKFB4 ABCA7 ANPEP CKLF MTHFS GRK2 DENND3 TBXAS1 AKNA VAV3 GBP5 EGLN1 WDFY4 MLKL NCOA1 PKN2 MEFV AOAH CORO1A CHST15 HBB SULF2 EPHB1 NIN TALDO1 ACAP2 NT5C2 CD58 ZFAND3 MXD1 DAPP1 E2F3 LCP1 GBP2 HAL PYGL ARAP1 PSMB9 NBEAL2 KDM7A HLA-C PIK3R5 STK40 FLI1 CREB5 RHOQ SBNO2 SCAF11 NPL CDC42SE1 CYB5R4 LAT2 SLC25A37 ATG7 CASS4 ITGAM LITAF AGTPBP1 SERPINA1 ACOX1 LAPTM5 CYRIA CDH23 IRAG2 IRF2 REPS2 UBN1 CCM2 SLC12A6 ARHGDIB RBM47 KCNJ15 MBP TOP1 KIAA0513 CELF2 IPMK SP100 TNFSF13B CLEC7A OSBPL8
Column: 41467_2025_62964_MOESM5_ESM.xlsx-Granulo-gene

Genes (1197): PTPN1 SINHCAF AK9 L3MBTL3 CASP8 HLA-DQA1 RAPGEF1 CHD7 OAZ1 DIP2B ATP8B1 FIG4 CRACR2A OGT TULP4 DHRSX ACTR2 ARHGDIB PAN3 TTC39C ZNF92 GRIPAP1 CD48 SETBP1 ST6GAL1 BIN2 PKD2L2 TMEM154 RUBCNL SHLD1 ERP29 ITPR1 PREX1 ITPKB GRK6 NFATC2 BCL2 CORO1A TNIP1 CNTRL POLH ITGA4 CCSER1 TMED8 GPCPD1 INPP5D KLHL5 WDR33 FBXO10 TBC1D22A GNAS CARD8 FBXL14 NEB NFKB1 PUS7L ATP2B1 DPP7 TAOK3 BCAS4 RPL37A IFI16 EEF1A1 ARID5B SLC24A1 LCORL ALOX5 AP1S3 FGD3 PIK3C2B DPF3 DIPK1A ZNRF2 CORO7 LSP1 IRAK4 TAF4B SYNRG USP28 NXPE3 SEC61B DOCK8 DNAJC3 EVL ANKRD44 USP48 FCRL2 LHPP HIVEP2 LTB CCDC32 CCDC91 MBNL1 ZNF33A FCMR ADAM19 SEC14L1 ITCH RBBP4 ARHGAP4 COA1 CLINT1 MOGS TRAPPC9 SMCHD1 HS2ST1 BHLHE41 CFLAR KIF13B ZNF827 COL10A1 TAGAP CXCR4 MDFIC POC1B TRIM14 PTPN7 PDE4B MBD4 SEC23B MZB1 OSBPL11 CD72 ST3GAL1 RHEX MAP4K1 FYB1 GDI2 PPP2R5C CDK14 BCL11A PELI1 NEK6 MTMR1 SLC38A4 MYCBP2 IKZF1 PUM2 STK40 DAP3 STK10 SP4 LEF1 CNOT1 XBP1 MTPN BLK NFATC3 SND1 LRRC8D KLHL6 VOPP1 USPL1 NIN ELK3 IL21R HMCES PRDM1 ZNF814 RAD9A UBE2J1 CYB5R4 SIDT1 CARS1 ZMYM6 KDM2B CCND3 FHIT LAT2 MAPKAP1 SIK3 RREB1 MANBA ARFGEF2 UHRF2 RNF111 ZFAND6 HIVEP1 PAPOLA ATF7IP2 TEC GEN1 FARS2 IDE TG PPM1K MACC1 ZNF652 TMC8 SLC35E1 EZR SEL1L3 SMYD3 RBM26 ZNF804A BCL2L11 SUCLG2 SMC6 BTG2 SERTAD2 SMARCB1 HELZ TPT1 MEF2C SYNE3 LAP3 ARPC3 SLC7A1 SLC39A11 TNRC6B TPST2 SEPTIN6 SH2D3C TOP1 IFNAR2 MT-CO3 BTN3A2 SCAMP5 SP140L ADPGK SRPK2 SMIM14 ST3GAL2 ARHGAP27 RHBDD1 FERMT3 APBB1IP FCRL5 BACH1 DENND1B SCFD1 HEATR5B MSI2 PPP3CA KLHL14 NABP1 MAN1A1 ADGRE3 KMT2E RFX3 PSMB9 XKR6 MSL2 RALGPS2 AMPD3 FAAH2 TNFRSF13C KDM7A ACAP1 IRF4 FUT8 TRIM25 EPSTI1 CNOT6L RPS6KA3 DOCK11 PPP6R1 RMC1 AK3 PYHIN1 MARCHF8 P2RY10 ANAPC16 FLI1 TMED5 PTPRC KAT6A SLC38A1 WWP2 RPS24 SRBD1 ANKRD13A HLA-DQB1 LIMD2 TGM1 HLA-DPA1 XRCC4 CLPTM1L DRAM2 ZRSR2 PABPC1 NCOA3 TRAF5 DGKA NANS EIF2S2 SAMD9L KCNH8 CHST15 RPL38 OSTF1 PKN1 STAP1 NR1H2 EAF2 ARHGAP15 ACSF3 P2RX5 RPS21 IFNAR1 TBC1D5 COTL1 CLEC2D LY96 MAP3K14 RAB11A NFYC RASGRP1 TRAK1 ARPC2 SYK MT-CYB RABEP1 PDK1 GGA2 CD40 SEC61A1 R3HDM2 CD74 TMC6 SLC15A2 ST3GAL5 ACTR3 BTBD7 NLRP1 CASP4 CYRIA AATF ENTPD1 PPP3R1 CD37 STEAP1B AP3B1 TET3 NCOA2 ZNF439 KCNQ5 NIPAL3 CTSH SLC41A2 SCFD2 HLA-DRA PLCL2 MAN1A2 LPXN CTC1 KIF2A METTL8 FMNL1 KDM2A LLGL2 ZNF706 RPS28 STK17A PABPC4 CTSZ PDE4D ZNF33B LTA4H UBE2D2 HLA-E ELP4 SNX3 EMB UGCG CMTM7 TLK1 TBC1D10C CEP120 CLMB PDCD4 ZBTB40 RCSD1 CYLD AKNA DAP FBXO11 ARID2 LIN52 PRDM2 CGAS GIT2 CYTH4 PARP15 CEP250 ZCCHC10 COMMD3 LDLRAP1 RB1 N4BP2 TPK1 NCKAP1L SLFN12L CCDC69 LAPTM5 ESR1 MLXIP PRAG1 CCM2 CCDC12 MGAT5 MARK2 ELF1 RHBDF2 HECA TESK2 HSH2D LILRB1 PLEKHG1 NRROS ADAM28 MED13L TNFRSF10A HNRNPH1 TRAM1 RSRP1 NCF4 EML4 BTG1 RASGRP3 CCDC88B CYTH1 CCDC88C ZBP1 OS9 PIK3CG BTK MTFR1 NUGGC SRP54 HSD17B4 FBH1 OSBPL10 SELENOS KDM4C FASTKD1 TBXAS1 IL26 CBL H3-3A ATF6 FAM117A ASH1L DTNBP1 ELL RNF144B TAPT1 TMEM156 TENT5C MAP3K1 PATL2 MCPH1 GSAP PAG1 ETS1 RELB RASSF2 PDSS2 DOP1B MEF2A LMAN1 SFMBT2 TYMP SPATS2 SP100 ARL17A KCNA3 SEL1L ARAP2 AKAP17A ETV6 MSRA SETX FBXW7 ERLEC1 MCUB VAV3 GNA12 TMEM243 POU2F2 CCR6 HLA-DPB1 PNOC DENND4B LEMD3 TUT7 TTC13 WASHC4 BET1 ADK ZC3H12D TCHP PARVG MARCHF3 RALGPS1 RAB11FIP1 CPNE5 PIK3AP1 VTI1A TFEC CR1 SKAP1 GRAMD1C GNB1 CASP10 BLNK IL4R CNR2 IQCB1 TRANK1 AKIRIN2 KHDRBS2 SEC63 ABI1 PSME4 FOXN3 MPHOSPH9 SERPINB9 ACSM3 BICD1 KNTC1 LSM7 MYO9B CERS4 PARVB CYB561A3 GNB5 CHST11 TECPR1 IQSEC1 PPARD PCMTD1 ZFAND3 KLF13 SLC38A10 SFMBT1 PLCG2 SLC30A5 UQCC6 SULF2 XRN1 ELOVL5 RETREG3 HIPK2 FBXW11 KCNQ1 SERGEF ERAP2 NIPA1 ZDHHC20 RPS12 DEF6 GPM6A PPTC7 SGPP1 GPR174 SLC25A42 CD53 PTPN4 ALCAM PRKCE B2M SRP72 RNASEH2B WARS1 BIRC6 NFKB2 GTF2A1 NIPA2 TBC1D1 ARSG FCHSD2 TNFRSF13B CAMK2D MT-CO1 MANEA DNAJA3 TRAF3IP3 NEDD9 METTL21A ARAP1 ARHGAP24 EDEM1 PHC3 MYO1F ADA2 SP110 POU2AF1 CDK5RAP3 FOXP1 ARHGAP25 HVCN1 STX7 GTPBP1 DDX5 RABGGTB ST8SIA4 BTLA CEP128 EDEM2 CAPZA1 COL19A1 GPR183 NT5DC1 TNFAIP8 TMSB4X SLC35F2 FLOT2 CCR7 TRIM38 IRF1 RCC2 SAMSN1 ZMYND8 SEC62 ATXN1 SEC11C CHD2 UIMC1 TXNDC5 ZNF552 HELB PCNX1 CREB1 TXNDC11 DCAF7 LMBRD1 CCDC138 SLAMF6 TCF3 CCDC141 ARHGAP9 FCRL1 MAD1L1 ANKRD11 SSH2 CAMKMT UGGT1 ACBD3 IKBKB SWAP70 FGD2 SMAD3 RALY PIM2 RIN3 CYBA SPG11 CORO1C TANK UPF2 CD44 CYREN NGLY1 SPIB SYTL3 SDK2 IKZF3 CARD11 PAX5 MT-ND2 NAGK KMT2C DOCK10 CDC42SE1 PDE6D ZNF253 FAM13B LNPEP IRF3 SEMA4B CTSS RAB30 C1orf56 MALT1 FIRRM HERPUD1 CCDC200 GRIK1 SLC39A10 HLA-DRB5 SCAF4 SMAP2 FAM107B ZCCHC7 TSLIG1 ATR CSK TXNIP EPB41 FNBP1 POLD4 TBL1XR1 MDM4 PLPP5 CDYL TBC1D14 GM2A WDR20 PECAM1 SELL RPL39 AKAP13 SUB1 JARID2 CAB39 CLEC17A CYBB TOP6BL SLC37A1 SH3BP5 ANKMY1 TTC7A ZDHHC14 PRORP CSNK2A1 DCK ANKRD49 FBXL17 ARHGEF1 GLCCI1 ISG20 UBE2G1 HDAC9 CFAP54 ARHGEF3 FAM53B CSGALNACT1 KDM6A USP10 RABEP2 JAK3 RAD51B RIPOR2 CD55 GLG1 CUX1 SP140 DUSP22 STIM2 CMIP CD79B PALM2AKAP2 PSD4 DGLUCY ARID1A SHISAL2A SP3 TBC1D9 PARP8 TRNT1 SEC13 SCML4 DTNB RIOK2 PIK3CD RBM6 CAMK1D DYRK1A SNX10 BANP KMO WNT5B ME2 PACS1 CYSLTR1 JAZF1 DHTKD1 R3HDM1 SPCS3 ELL2 EXOC4 PDE7A EML6 CCDC88A QRSL1 BTBD9 CD79A BMP6 KCMF1 TAP2 PCED1B JCHAIN TAPBP UBAC2 STK4 TM9SF2 VPS13C XPO6 IFNLR1 ADGRE5 CNST ORMDL1 TENT2 USP15 MARCHF1 PLXNC1 HCLS1 ARID1B SESN1 FCHO1 RABGAP1L SMARCC1 ASCC3 HNRNPD EIF2AK3 ACOXL HLA-DMB UNC93B1 RESF1 CRYBG1 DGKD SH3TC1 COPE PTPN2 HIP1R TMPO LCP1 SYTL1 ITPR2 MCTP2 ERO1B ZNF860 RUNX3 PTK2B SLC9A9 DOCK2 ITSN2 DMXL1 B4GALT1 MBD2 TGFB1 CEPT1 KCNAB2 R3HCC1L TGIF2 FNDC3A TSBP1 SIPA1L3 HDLBP ZBTB38 HLA-F VRK2 AMN1 ZDHHC13 PLEKHF2 MEI1 ZC3HAV1 ARID3A IRAG2 GBF1 RPA3 RRAS2 BASP1 EML5 PARP1 SLC17A9 SPOPL HLA-DRB1 ZNF430 RIPOR1 CBFA2T3 CYRIB COMMD10 RIC1 PLAC8 DENND4A IQGAP2 NUP88 NDUFAF6 C11orf65 MROH1 P2RX1 DNM2 NRDC HLA-B RPS9 ATP11B DENND5B AFTPH MIS18BP1 TMSB10 GATAD2B SLC12A6 FAM3C TMEM131L CIITA USP6NL PPIB PCF11 RNASET2 NUP210 MRPS31 HM13 LIN54 TP53INP1 DAPP1 DBNL ERC1 RAD17 PLEKHO1 EIF3J INSYN2B SELENOF AIM2 ATG16L1 C12orf42 MOB3A FCRL3 ARID3B PDPK1 CLYBL MS4A1 GMDS MLKL NLRC5 VPS37B LY86 SAMD9 WDFY4 MYO5A NCK2 GPR160 ABHD3 SYMPK TMEM163 FCER2 TNK2 AGPAT5 CREB3L2 BIRC3 TRABD PIP5K1B USP3 DDX6 GCNT2 VAV1 UMAD1 ZFAT CYBC1 SEC24A ATG5 KCNN4 SLC33A1 COL4A3 SLC25A45 STIM1 TRAM2 BAZ1A HLA-A IL10RB TLE4 ERN1 CSNK1G3 EIF4G3 RPAP3 SCIMP RUNX1 SNX29 BMP2K CD47 SETDB2 CLECL1 ASXL2 TRMT2B MAN2B1 SASH3 CPEB4 NPAT RHOH ARSB MAST3 POC5 CDC42SE2 ERGIC1 AMZ1 ATOSA RPS6KA5 UBASH3B FAF1 CRLF3 ARHGAP45 SH3KBP1 TRAF3 STRBP HPCAL1 TCF4 MAP2K6 IRAK2 RASGRP2 RERE FLT3 PDIA6 PARP14 AFF3 SRGN ADCY7 SPCS2 COL4A4 ZNF318 ZNF586 ABCA7 RAP1GAP2 LYPLA1 TXLNB CD22 CCDC6 SSR1 SARAF SKAP2 RASA2 MCOLN2 SLC43A2 CNDP2 OFD1 GLYATL1 XYLT1 ANGPTL1 ATP8A1 NSF MFSD12 RBM47 PHTF2 LY9 PRKCB CYTIP FKBP14 GOSR2 MARS1 MBNL3 BANK1 ANKRD12 LIMD1 PITPNC1 LYN MILR1 VRK1 PLEK CELSR1 ITFG2 RASSF3 PRCP GRK3 EIPR1 USF3 MGME1 ADGRG5 CEMIP2 ZNF518A MROH9 IRF2 ATF7IP ILRUN TTN AP1B1 DNAJC1 WIPF1 PPP3CC SNX25 ENTPD4 DERL3 TMEM87B NCF1 SLC15A4 MARF1 ANP32A RPS29 KYNU PIP4K2A CLNK SLAMF7 TFEB COG5 ZNG1E OSBPL3 PXDNL BBX E2F5 CYFIP2 EEF1D CLASRP MGA ATG16L2 BACH2 ACAP2 PUDP ZHX2 TASOR2 SERP1 PPP4R3A DCC ANKRD28 PRKACB SLAMF1 LRBA SLC16A7 TAF3 DCPS NFX1 IRF8 CD52 RNF213 SLC9A7 TCOF1 HLA-C WAC UVRAG PPP1R2 GRB2 PDIA4 IL10RA NLK TATDN3 INPP4A FAM117B BTN3A1 HLA-DMA MTM1 MAPKAPK2 ZNF217 LDAH UBA6 ABR CEP135 PIK3R5 ARHGEF18 ITGAL OGDH CDKN1B TMEM131 P2RY8 HBB SLX4IP SLC1A4 FBRSL1 CD83 TPD52 ANKZF1 ATP2A3 LRRK1 HDAC1 PTPN22 DUS2 RPS27 GNG7 UBE2H DPEP2 TFRC CCDC50 ZNF107 NIBAN3 ATM RNGTT DENND3 HSP90B1 TLR10 RFX7 KCNN3 SEMA4D C1GALT1 CD38 UBE2O LAX1 RUBCN ZNF215 COP1 VAV2 MT-ND3 KIAA0513 RPN2 REL SNX2 PRKD2 CASP3 ARHGAP30 MAP2K1 RUVBL1 KIAA0040 ORAI2 SAR1B TSHR TRAPPC10 PPP1R16B STARD7 STK17B GRK2 GLIPR1 MT-CO2 CDK17 CDKAL1 SLA LY75 TRIM73 TMEM140 TLE3 ATG4C STAT1
Column: 41467_2025_62964_MOESM5_ESM.xlsx-B-gene

Paper: PMC12375038 (part 7 of 17)
